Paper: PMC12334734
Gene lists read by software from the paper's tables and supplementary files (Rummagene). Names were converted to human gene symbols, whatever the organism studied; row order is not kept.

Column: 41420_2025_2673_MOESM1_ESM.docx-0-MUC1-C
Genes (12): APOBEC3A, APOBEC3B, APOBEC3F, APOBEC3G, APOBEC3H, IFIH1, IRF1, IRF9, RIGI, STAT1, STAT2, STING1
